Paper: PMC8280769
Source: Rummagene, which extracts columns of genes from supplementary tables. Genes are given as human symbols even where the study used another organism, and not in the table's order.

Column: Table_2.XLSX-Sheet1-Unnamed_2
Caption: regulation of vesicle-mediated transport, extracellular matrix organization, and response to stimulus (Figure 5A and **Supplementary Table 2**)  The list of proteins  Click here for additional data file
Genes (18): BCHE CA1 CAT CFH CFL1 FGA FGB FGG FN1 HP HRG MMRN1 PRDX2 SERPINF2 SPTB TF TSPAN9 VWF
